Source: Rummagene, which extracts columns of genes from supplementary tables. Genes are given as human symbols even where the study used another organism, and not in the table's order.

Genes (8): DSP, JUP, PKP2, DSC2, DSC1, DSC3, PKP1, PKP3
Column: Table_1.DOCX-1-Gene
Caption: dysregulated proliferation and/or inflammation. Moreover, several knockout and transgenic animal models for desmosomal proteins (**Supplementary Table 1**)  Click here for additional data file

Paper: PMC8495202
